Paper: PMC7399452
Gene lists read by software from the paper's tables and supplementary files (Rummagene). Names were converted to human gene symbols, whatever the organism studied; row order is not kept.

Column: jir-13-377.nxml--Gene
Caption: using glyceraldehyde-3-phosphate dehydrogenase (GAPDH) mRNA as an internal control. Primer sequences are shown in **Table 1**  Primer Sequence for Each GeneIL-1βIL-10IL-12G-CSFCXCL1CCL2CXCL5CXCL12GAPDH
Genes (6): CCL2, CXCL1, CXCL12, CXCL5, GAPDH, IL10
